Paper: PMC7136170
Gene lists read by software from the paper's tables and supplementary files (Rummagene). Names were converted to human gene symbols, whatever the organism studied; row order is not kept.

Column: 41581_2019_Article_152.nxml--Gene_location
Genes (14): CLCN5, CTNS, CYP27B1, CYP2R1, CYP3A4, DMP1, FAM20C, FGF23, FGFR1, HNRNPC, PHEX, SLC34A1, SLC34A3, VDR
